Source: Rummagene, which extracts columns of genes from supplementary tables. Genes are given as human symbols even where the study used another organism, and not in the table's order.

Genes (569): AARS2, ABCA1, ABCA7, ABCC10, ABCF1, ABHD16A, ACAD10, ACHE, ACOT8, ACTG1, ACTL6B, ACTN1, ADAM10, ADAMTS9, ADAMTSL5, ADAT1, AGER, AGFG1, AGFG2, AGPAT1, AIF1, ALDH1A2, ALDH2, ALDOC, ALG2, ALKBH7, ALOX5AP, ALYREF, ANAPC11, ANKRD52, ANKRD54, ANKS6, AP4M1, APC2, APOC1, APOE, APOM, ARHGAP21, ARHGAP45, ARHGDIA, ARID3A, ARL16, ARL2BP, ASPSCR1, ATAT1, ATF6B, ATP5F1D, ATP6V1G2, ATXN2, ATXN7L1, AZGP1, BAG6, BAIAP2, BAIAP2L2, BBS2, BCAM, BCAR1, BCL3, BLOC1S1, BLOC1S3, BLTP2, BRAP, BRD2, BRIX1, BSG, C10orf88, C19orf25, C2, C22orf23, C3, C6orf136, C6orf47, CAPS, CARD10, CASP6, CCDC137, CCDC57, CCHCR1, CD40, CD63, CDC34, CDC42EP1, CDH22, CDK2, CEACAM19, CFD, CFDP1, CFH, CFHR1, CFI, CHMP7, CIAPIN1, CIRBP, CLASRP, CLIC1, CLPP, CLPTM1, CMSS1, CNN2, CNPY2, CNPY4, COL11A2, COL25A1, COL4A3, COL4A4, COL8A1, COPS6, COQ10A, COQ9, CPNE2, CRB1, CS, CSNK1E, CSNK2B, CTSA, CUX2, CUZD1, CX3CL1, CYP21A2, DAB2, DAZAP1, DCAF5, DCBLD2, DCXR, DDAH2, DDR1, DDX17, DDX39B, DENND1B, DGKA, DHRS13, DHX16, DLK2, DMC1, DMPK, DMWD, DNAJC14, DNAJC21, DNTTIP1, DOK4, DTX1, DUS1L, DUS3L, DXO, EGF, EGFL8, EHMT2, EIF3L, ELFN2, ELMO2, ELOVL6, EML2, ENKUR, ENTPD4, EPHB4, ERAL1, ERBB3, ERP29, ESYT1, FAM174C, FAM216A, FAM222B, FAM227A, FAM24B, FASN, FBXO24, FBXO46, FBXO7, FILIP1L, FKBPL, FLOT1, FLOT2, FOSB, FSCN2, FSTL3, FUT3, FUT6, FYB1, GABARAPL2, GABBR2, GALNT12, GAMT, GAR1, GCAT, GCGR, GDF11, GEMIN7, GGA1, GIGYF1, GIPR, GNB2, GNL1, GPANK1, GPC2, GPR108, GPR158, GPR4, GPS1, GPSM3, GPX4, GTF2F1, GTPBP2, H1-0, HCN2, HECTD4, HERPUD1, HGS, HLA-B, HLA-C, HLA-DMA, HLA-DMB, HLA-DOA, HLA-DPA1, HLA-DPB1, HLA-DQA1, HLA-DQB1, HLA-DRA, HLA-DRB1, HLA-DRB5, HSD11B1L, HSD17B8, HSP90AB1, HSPA1A, HSPA1B, HSPA1L, HSPH1, HTRA1, HVCN1, IER3, IFT20, IKZF4, INSR, IRS1, ITGA7, KARS1, KCNJ4, KDELR3, KHSRP, KIAA1217, KISS1R, KLC3, KLF9, KMT2E, LAMTOR4, LDHD, LGALS1, LHFPL3, LMBRD2, LMTK1, LNP1, LONP1, LOXL2, LRCH4, LRIT3, LRRC45, LRRC73, LSM2, LST1, LTB, LY6G5B, LY6G5C, LYRM9, MAD2L1BP, MAFF, MAFG, MAPKAPK5, MARK4, MBLAC1, MCM7, MCRIP1, MCUB, MDC1, MED16, MEPCE, MFF, MFNG, MICA, MICALL1, MICOS13, MIDN, MINDY2, MLKL, MLLT1, MMP19, MMP9, MOSPD3, MRPL12, MRPL14, MRPS18A, MRPS18B, MSH5, MYADML2, MYL6, MYL6B, NAA25, NABP2, NADK2, NCOA5, NDUFA11, NDUFAF8, NDUFS7, NECTIN2, NEK8, NELFE, NEU1, NEURL2, NFKBIE, NFKBIL1, NIPSNAP3A, NIPSNAP3B, NIT2, NKX3-1, NLK, NLRC5, NOL12, NOTCH4, NPLOC4, NRM, NRTN, NSMCE4A, NUP93, NYAP1, OAS1, OAS2, OAS3, OGFOD1, OPA3, ORMDL2, OSMR, OXLD1, P4HB, PA2G4, PALM, PAN2, PBX2, PCIF1, PCK1, PCOLCE, PCSK4, PCYT2, PDE6G, PEBP4, PHETA1, PHF12, PICK1, PIGS, PILRA, PILRB, PLA2G12A, PLA2G6, PLEKHA1, PLK5, PLTP, PMEL, PMEPA1, POLDIP2, POLH, POLR1C, POLR1G, POLR2C, POLR2E, POLR2F, POLRMT, POP7, PPM1N, PPP1CC, PPP1R10, PPP1R13L, PPP1R18, PPP1R35, PPP1R37, PPT2, PPTC7, PRICKLE2, PROCA1, PRR22, PRR3, PRRC2A, PRRT1, PRTFDC1, PSMB8, PSMB9, PSME3IP1, PSPN, PTBP1, PTPN11, PTPRS, PUS7, PVR, PYCR1, QPCTL, R3HCC1, R3HDM4, RAB22A, RAB34, RAB5B, RAC3, RAD1, RAD51B, RAD9B, RAI14, RANBP3, RANBP3L, RDH5, REEP6, RELB, RFNG, RFX2, RHBDD1, RHOBTB2, RICTOR, RING1, RINT1, RNF126, RNF41, RNF5, RORB, RPH3A, RPL23A, RPL36, RPL41, RPL6, RPS15, RPS26, RRH, RSPH9, RSPRY1, RTCB, RTN2, RXRB, SAFB, SAFB2, SARM1, SARNP, SBNO2, SDF2, SEC24B, SEC61B, SH2B3, SH2D3A, SH3BP1, SIRT7, SIX5, SKIC2, SKP2, SLC12A5, SLC12A9, SLC16A3, SLC16A8, SLC19A3, SLC25A23, SLC25A37, SLC25A41, SLC29A1, SLC35B2, SLC35H1, SLC38A10, SLC39A5, SLC39A7, SLC44A1, SLC46A1, SLTM, SMARCC2, SMC5, SNRPD2, SNX21, SPACDR, SPAG5, SPATA25, SPEF2, SRPK2, SRRT, STAG3, STK11, SUOX, SUPT6H, SYN3, TACC2, TAF6, TAP1, TBC1D23, TCF19, TCTN1, TEPSIN, TERF2IP, TFR2, TGFBR1, THNSL1, TIMP3, TINCR, TJAP1, TLCD1, TMEM116, TMEM151B, TMEM170A, TMEM184B, TMEM231, TMEM259, TMEM45A, TMEM63B, TMEM97, TMT1B, TNF, TNFAIP1, TNFRSF10A, TNFRSF10B, TNFRSF10C, TNFRSF10D, TNFSF9, TNNC2, TNXB, TOMM40, TOMM70, TRAF4, TRAFD1, TRAPPC14, TRAPPC6A, TRIM4, TRIOBP, TRIP10, TRIP6, TRPM3, TSC22D4, TTC23L, TUBB, TUBB4A, UFSP1, UGT3A1, UNC119, VAPB, VARS1, VARS2, VASP, VAV1, VEGFA, VMA12, VMAC, VPS29, VPS52, VTN, VWA7, WDR18, WDR59, WFDC10B, WFDC3, WHR1, XPO5, YIPF3, ZBTB12, ZBTB41, ZC3H10, ZCWPW1, ZFP1, ZFP36L1, ZFYVE26, ZKSCAN1, ZNF180, ZNF229, ZNF285, ZNF296, ZNF3, ZNF318, ZNF334, ZNF335, ZNF557, ZNRF1, ZSCAN21, ZSWIM1, ZSWIM3
Column: 41467_2019_12780_MOESM12_ESM.xlsx-Full_AMD_genes_Seqwell_logPval-Gene; 41467_2019_12780_MOESM11_ESM.xlsx-Full_AMD_genes_10X_logPval-Gene
Caption: Supplementary Dataset 9

Genes (31): ABCA1, ACAD10, APOE, ARHGAP21, C2, C3, CFH, CFI, CNN2, COL4A3, COL8A1, HTRA1, KMT2E, MMP9, NPLOC4, PILRA, PILRB, RAD51B, RORB, SKIC2, SLC16A8, SPEF2, SRPK2, SYN3, TGFBR1, TIMP3, TMEM97, TNFRSF10A, TRPM3, VEGFA, VTN
Column: 41467_2019_12780_MOESM14_ESM.xlsx-Lead_AMD_genes_Seqwell_logPval-Gene; 41467_2019_12780_MOESM13_ESM.xlsx-Lead_AMD_genes_10X_logPval-Gene
Caption: Supplementary Dataset 11

Paper: PMC6814749
